Gene lists read by software from the paper's tables and supplementary files (Rummagene). Names were converted to human gene symbols, whatever the organism studied; row order is not kept.

Genes (7): TTLL3, TOMM20, KLHL10, SCAPER, RSPH4A, CEP78, SPEF1
Column: 12864_2023_Article_9386.nxml--Human_symbol
Caption: searched for the human orthologs of the DEPs and DEPPs identified above in Flybase (FB2023_0**1**)  DEPPs orthologs with human proteins involved in spermatogenesisTTLL3SCAPERCEP78TOMM20SPEF1KLHL10RSPH4A

Paper: PMC10224340
